Gene lists read by software from the paper's tables and supplementary files (Rummagene). Names were converted to human gene symbols, whatever the organism studied; row order is not kept.

Genes (7): FRZB APC LRP6 AXIN2 DKK4 DKK3 TCF4
Column: main.nxml--Gene
Caption: in colorectal carcinogenesis, we examined 13 SNPs in eight genes of WNT signaling pathway (**Table 2**)  Genotype frequencies of WNT pathway gene polymorphism in colorectal cancer cases and controlsSFRP3APCLRP6DKK4AXIN2β-cateninDKK3TCF4

Paper: PMC6717108
